Paper: PMC11664179
Gene lists read by software from the paper's tables and supplementary files (Rummagene). Names were converted to human gene symbols, whatever the organism studied; row order is not kept.

Column: mmc3.xlsx-IAD138776_167_384WellPlateDataS-Unnamed_4; mmc3.xlsx-IAD138776_167_coverage_details-Unnamed_2
Genes (30): POLQ, PARP1, FANCD2, MLH1, REV3L, FANCC, RAD51C, BRCA1, BAP1, FANCF, MSH3, MDC1, FANCA, MSH2, MSH6, BRCA2, TOPBP1, BRIP1, ERCC2, ATM, KNTC1, ATR, SLX4, ERCC6, FANCM, CDK12, PRKDC, XRCC1, MRE11, NBN
